Source: Rummagene, which extracts columns of genes from supplementary tables. Genes are given as human symbols even where the study used another organism, and not in the table's order.

Genes (23): AXIN2 BAP1 BLM BMPR1A BRCA1 BRCA2 BRIP1 BUB1B CBL CDC73 CDH1 CDK4 CDKN1B CDKN1C CDKN2A CDKN2B CEBPA CEP57 CHEK2 COL7A1 CYLD DDB2 DICER1
Column: mmc1.docx-1-ATM
Caption: Supplemental Tables 1–4

Genes (23): EPCAM ERCC2 ERCC3 ERCC4 ERCC5 EXT1 EXT2 EZH2 FAH FANCA FANCB FANCC FANCD2 FANCE FANCF FANCG FANCI FANCL FANCM FAS FH FLCN GATA2
Column: mmc1.docx-1-ELANE
Caption: Supplemental Tables 1–4

Genes (23): HNF1A HRAS ITK KIT MAX MEN1 MET MLH1 MSH2 MSH6 MTAP MUTYH NBN NF1 NF2 NSD1 NTHL1 PALB2 PDGFRA PHOX2B PMS1 PMS2 POLD1
Column: mmc1.docx-1-HMBS
Caption: Supplemental Tables 1–4

Genes (22): PTCH1 PTEN PTPN11 RAD51C RAD51D RB1 RECQL4 RET RHBDF2 RUNX1 SBDS SDHA SDHAF2 SDHB SDHC SDHD SERPINA1 SH2D1A SLC25A13 SLX4 SMAD4 SMARCA4
Column: mmc1.docx-1-PRSS1
Caption: Supplemental Tables 1–4

Genes (19): SMARCE1 SOS1 SRY STAT3 STK11 SUFU TERT TGFBR1 TMEM127 TP53 TSC1 TSC2 UROD VHL WAS WRN WT1 XPA XPC
Column: mmc1.docx-1-SMARCB1
Caption: Supplemental Tables 1–4

Paper: PMC8352111
